Paper: PMC7465356
Source: Rummagene, which extracts columns of genes from supplementary tables. Genes are given as human symbols even where the study used another organism, and not in the table's order.

Column: 12935_2020_1523_MOESM1_ESM.xlsx-upregulated-Unnamed_14
Caption: found that the distributions of log2 ratios were similar between all test samples (Fig. **1**)  Additional file 1: Tables S1. Results of circRNAs expression microarray in CRC
Genes (59): ACAD10 ADAM22 ADAMTS6 AHCY ANAPC7 ANKH ANOS1 BGN CARHSP1 CCND1 CHAF1A COL1A1 COL1A2 COL3A1 COL5A1 COL6A3 COL8A1 COPG1 EEF2 EIF3I ENC1 EXTL3 FIG4 FN1 FXN GALNT17 HECW2 HSPB6 IL4R JADE3 KIAA1586 LPP LTBP2 MVK MYH9 NMRAL1 NOTCH3 P2RX1 PAPSS1 PLEKHG4B PLXND1 PPP6R1 RAD23B RFWD3 RPS8 SERPINE2 SLC49A4 SLC4A7 SPARC TET1 TGFB1 TIMP1 TRIO TRMT2B TSPO VASH1 VCAN VIRMA ZNF512

Column: 12935_2020_1523_MOESM1_ESM.xlsx-downregulated-Unnamed_14
Caption: found that the distributions of log2 ratios were similar between all test samples (Fig. **1**)  Additional file 1: Tables S1. Results of circRNAs expression microarray in CRC
Genes (60): ADGRA3 AGGF1 ASH2L ATP23 ATP5F1C ATRNL1 ATXN2 CARF CD2AP CDC14A CDK8 CLEC16A DMC1 DOCK1 EDIL3 EPB41 FAF1 FAM228B FIP1L1 FOXJ3 GOLIM4 HERPUD2 KMT2E L3MBTL4 LPAR1 MSH3 MT2A NR3C2 PDHX PHACTR4 PHC3 PHF7 PLCE1 PRKCA PSEN1 RAB6A RAVER2 RBM23 RBM33 RELL1 REPS1 RHOT1 SCMH1 SETD2 SHPRH SLTM SNTG2 SOX13 SSH2 ST3GAL5 TAOK3 TBCEL TRIP12 UBAC2 UBE2G1 UBXN7 WDR20 ZNF823 ZSWIM5 ZZEF1

Column: 12935_2020_1523_MOESM3_ESM.xlsx-Sheet1-Unnamed_1
Caption: those five miRNAs might bind to. A total of 107 predicted genes (Additional file **3**)  Additional file 3: Table S2. Hsa_circ_0044556 common target genes in miRDB, miRTarBase and TargetScan
Genes (77): AHNAK2 ALPK2 AMER1 AP1S1 ARL2 ARMH3 BACC1 CAPN5 CDC42SE1 CRKL CS CSDE1 CTNNB1 CYLD CYRIB DLX2 DOCK9 EDEM3 ERC1 ERI2 FGFR1 FLOT2 GABARAP GALNT7 HDGF HOXC4 HSP90AA1 ING4 IP6K1 JAG2 KCTD15 KLK10 LOXL2 LTF LUZP1 LZTS1 MAPK1 MPDU1 MRI1 NAP1L4 NFIC NKPD1 NRG4 NUFIP2 PAPPA PIM1 PNPLA6 POLR2D POLR3K PPARGC1B PPP1R10 PRR12 PSMC2 PSMD10 PTEN QKI QRFPR RAP1GDS1 RPS6KB1 SCAMP4 SLC35G1 SOCS5 SPATA13 TBC1D2B TBPL1 TFAP2C TMEM248 TRAF1 TRIM29 TWF1 VAV2 XBP1 YOD1 YWHAE ZBTB10 ZNF641 ZNRF1

Column: 12935_2020_Article_1523.nxml--GeneSymbol
Caption: The circRNAs with upregulated expression in our microarrays (Additional file **1**)  The top 10 co-upregulated circRNAs in our microarrays and CRC circRNA microarray GSE126094 from the GEO databaseSPARCCOL1A1MYH9RFWD3ACAD10RP11-351M8.1TRMT2BWBSCR17PAPSS1SERPINE2
Genes (9): ACAD10 COL1A1 GALNT17 MYH9 PAPSS1 RFWD3 SERPINE2 SPARC TRMT2B
